Gene lists read by software from the paper's tables and supplementary files (Rummagene). Names were converted to human gene symbols, whatever the organism studied; row order is not kept.

Genes (1016): ABCA13 ABCB1 ABCC1 ABCC11 ABCC2 ABCG2 ABL1 ABL2 ABRAXAS1 ACACA ACIN1 ACTB ACTG1 ACTG2 ACVR1B ACVR2A ACVRL1 ADAM29 ADAMTS5 ADCY1 ADGRA2 ADGRL2 AFF1 AFF2 AFF3 AFF4 AGO3 AHNAK AKAP9 AKT1 AKT2 AKT3 ALB ALK AMER1 AMOT ANGPT1 ANK3 ANKRD27 ANKRD30A ANKRD30B ANKRD36B APC APEX1 APOBEC3B AR ARAF ARAP3 ARFGEF1 ARFGEF2 ARHGAP26 ARHGAP29 ARHGAP35 ARID1A ARID1B ARID2 ARID4B ARNT ASCL4 ASH1L ASMTL ASPM ASTN1 ASXL1 ASXL2 ATIC ATM ATP11B ATP12A ATP1A1 ATP2B3 ATR ATRX AURKA AURKB AXIN1 AXIN2 AXL B2M BAP1 BARD1 BAZ2B BBS9 BCAS1 BCL11A BCL11B BCL2 BCL2A1 BCL2L1 BCL2L11 BCL3 BCL9 BCLAF1 BCOR BCORL1 BCR BIRC2 BIRC3 BLM BMPR1A BMPR2 BNC2 BPTF BRAF BRCA1 BRCA2 BRD2 BRD3 BRD4 BRINP3 BRIP1 BRSK1 BRWD1 BTK BTLA BUB1 C1QA C1S C3orf70 C8orf34 CACNA1D CACNA1E CADM2 CAMTA1 CAPN7 CARD11 CASP1 CASP8 CASQ2 CBFB CBL CBLB CBR1 CBR3 CCNA1 CCNB3 CCND1 CCND2 CCND3 CCNE1 CCT3 CCT5 CCT6B CD22 CD274 CD33 CD5L CD74 CDA CDC73 CDH1 CDH11 CDH18 CDH23 CDK12 CDK13 CDK4 CDK6 CDK8 CDKN1A CDKN1B CDKN2A CDKN2B CDKN2C CEBPA CHD1 CHD1L CHD3 CHD4 CHD6 CHD8 CHD9 CHEK1 CHEK2 CHFR CHI3L1 CHN1 CIC CIITA CILK1 CKS1B CLCC1 CLDN18 CLP1 CLSPN CLTC CNOT3 CNOT4 CNTN1 CNTN5 CNTNAP1 CNTNAP5 COL1A1 COL26A1 COL2A1 COL5A1 COL5A2 COL5A3 COPS2 CPS1 CREB3L1 CREBBP CRKL CRLF2 CRNKL1 CRTC1 CRYBG3 CSF1 CSF1R CSF3R CSMD1 CSMD3 CSNK1A1 CSNK1G3 CSNK2A1 CTCF CTLA4 CTNNA1 CTNNA2 CTNNB1 CTNND1 CUL3 CUX1 CYBA CYLD CYP19A1 CYP1A1 CYP1B1 CYP2A13 CYP2C19 CYP2C8 CYP2D6 CYP3A4 CYP3A5 DAXX DCC DDR1 DDR2 DDX3X DDX5 DEK DHX35 DHX9 DIAPH1 DICER1 DIS3L2 DLC1 DMD DNAH6 DNAJC11 DNM2 DNMT1 DNMT3A DOCK2 DOCK7 DOT1L DPYD DRGX DTX1 DUSP22 DYSF EBF1 ECT2L EEF1A1 EGFR EGR3 EIF2AK3 EIF3A EIF4G3 ELAC2 ELF1 ELF3 ELF4 ELL ELMO1 ELN ELOC EME2 EML4 EMSY EP300 EPAS1 EPC1 EPCAM EPHA1 EPHA2 EPHA3 EPHA4 EPHA5 EPHA7 EPHB1 EPHB2 EPHB4 EPHB6 EPOR EPPK1 EPS15 ERBB2 ERBB3 ERBB4 ERBIN ERCC1 ERCC2 ERCC3 ERG ERRFI1 ESR1 ESR2 ETS1 ETV1 ETV5 ETV6 EWSR1 EXT1 EXT2 EZH2 EZR F8 FAM131B FAM135B FANCA FANCC FANCD2 FANCG FANCM FAP FAS FASLG FAT1 FAT2 FAT3 FAT4 FBXW7 FCGR1A FCGR2A FCGR2B FCGR3A FCRL4 FGF10 FGF14 FGF23 FGF3 FGF4 FGF6 FGFR1 FGFR2 FGFR3 FGFR4 FH FKBP5 FLCN FLG FLI1 FLNC FLT1 FLT3 FLT4 FMN2 FMR1 FN1 FNDC4 FOXA1 FOXA2 FOXL2 FOXO3 FOXP1 FOXQ1 FRG1 FRMPD4 FUBP1 FUS FXR1 FYN FZD1 G3BP1 G3BP2 GAB2 GABRA6 GALNT12 GATA2 GATA3 GFRAL GIGYF1 GKN2 GLB1L3 GLI1 GLI2 GLI3 GMPS GNA11 GNA12 GNA13 GNAQ GNAS GNG2 GPC3 GPX1 GRB7 GRIN2A GRM3 GSK3B GSTM5 GSTP1 GUSB H1-2 H1-3 H1-4 H2AC11 H2AC16 H2AC17 H2AC6 H2BC11 H2BC12 H2BC17 H2BC5 H3-3A H3-5 H3C2 H4C9 HCLS1 HCN1 HDAC1 HDAC4 HDAC9 HECW1 HERC2 HEY1 HGF HIP1 HLF HMCN1 HNF1A HNRNPDL HOXA11 HOXA13 HOXA3 HOXA9 HOXB13 HOXC13 HOXD11 HOXD13 HRAS HSD3B1 HSD3B2 HSP90AA1 HSP90AB1 HSPA8 HSPD1 HSPH1 IDH1 IDH2 IFITM1 IFITM3 IFNG IFNGR1 IGF1R IGF2 IGF2R IGLL5 IGSF10 IKBKE IKZF1 IKZF2 IKZF3 IL1RAPL1 IL21R IL6 IL6ST IL7R IMPG1 ING1 INHBA INPP4A INPP4B INPP5D INPPL1 IRF2 IRF4 IRF6 IRS2 ITGB3 ITK ITSN1 JAK1 JAK2 JAK3 JARID2 KALRN KAT6A KAT6B KCNJ5 KCNQ2 KDM2B KDM3B KDM5A KDM5C KDM6A KDR KEAP1 KEL KIF5B KIT KLB KLF4 KLHL6 KLK1 KMT2A KMT2C KNSTRN KRAS KRTAP5-5 L3MBTL1 LAMA2 LCP1 LEF1 LGALS8 LIFR LPP LRP1B LRP2 LRP4 LRP5 LRP6 LRRC7 LRRK2 LRTM3 LSMEM1 LYN LZTS1 MACF1 MAD1L1 MAGI2 MAGOH MAML2 MAML3 MAP2K1 MAP2K2 MAP2K4 MAP3K1 MAP3K13 MAPK1 MAPK3 MAX MCC MCL1 MCM3 MDH2 MDM2 MDM4 MECOM MED12 MEF2C MEN1 MET MGA MIB1 MIOS MITF MKI67 MLH1 MLH3 MLLT3 MLLT6 MMP11 MMP2 MN1 MNDA MNX1 MPL MPO MRE11 MRTFA MS4A1 MSH2 MSH3 MSH4 MSH6 MSN MSR1 MTHFR MTOR MTRR MUC5B MUTYH MYB MYBL2 MYC MYCL MYCN MYD88 MYH10 MYH11 MYH14 MYH9 MYO3A NAP1L1 NAV3 NBN NBPF1 NCAM2 NCF2 NCF4 NCK1 NCOA2 NCOA4 NCOR1 NCOR2 NCSTN NDRG1 NDUFA13 NEB NF1 NF2 NFATC4 NFE2L2 NFE2L3 NIN NKX3-1 NLRC3 NOD1 NOS3 NOTCH1 NOTCH2 NOTCH3 NOTCH4 NPM1 NQO1 NR1I2 NR2F2 NR4A2 NRAS NRP2 NRXN1 NSD1 NSD2 NSD3 NTHL1 NTM NTRK1 NTRK2 NTRK3 NUMA1 NUP107 NUP210 NUP98 NUTM1 NUTM2A OBSCN OGDH OMD OPCML OR11G2 OR2T4 OR4A15 OR4C6 OR5L2 OR6F1 P2RY8 P4HB PABPC1 PABPC3 PAG1 PAK1 PAK3 PALB2 PARP1 PASK PAX3 PAX5 PAX7 PBRM1 PBX1 PC PCDH18 PCK1 PCLO PCSK6 PCSK7 PDCD1 PDCD11 PDCD1LG2 PDE4DIP PDGFB PDGFRA PDGFRB PDILT PDK1 PER1 PGR PHF1 PHF6 PIK3C2A PIK3C2B PIK3C2G PIK3CA PIK3CB PIK3CG PIK3R1 PIK3R2 PIK3R3 PIP5K1A PKD1L2 PKHD1 PLAC8 PLAG1 PLCB1 PLCG1 PLCG2 PLK1 PLXNA1 PLXNB2 PMS1 PMS2 POLD1 POLE POLQ POLR2B POM121 POM121L12 POT1 POTEG POU2AF1 PPARG PPM1D PPP1R17 PPP2R1A PPP6C PRAM1 PRDM1 PRDM16 PREX2 PRF1 PRKAA1 PRKAR1A PRKCB PRKCI PRKDC PRKN PRRX1 PRX PSG2 PSIP1 PSMB1 PSMB5 PTCH1 PTCH2 PTEN PTGS1 PTGS2 PTK2 PTPN11 PTPN13 PTPN2 PTPRB PTPRD PTPRF PTPRJ PTPRK PTPRO PTPRT PTPRU RAB35 RAC1 RAC2 RAD21 RAD50 RAD51 RAD51B RAD51C RAD51D RAD54B RAF1 RANBP2 RARA RASA1 RASGRP1 RB1 RBL1 RBM10 RECQL4 REL RELN RET RFC1 RGS3 RHEB RHOA RHOH RHOT1 RICTOR RINT1 RIT1 RNASEL RNF213 RNF43 ROBO1 ROBO2 ROBO3 ROCK1 ROS1 RPGR RPL22 RPS6KB1 RPTOR RSPO2 RSPO3 RUNX1 RUNX1T1 RUNX2 RXRA RYR1 RYR2 SBDS SCUBE2 SDHA SDHAF2 SDHB SDHC SDHD SEC31A SEMA3A SEMA3E SEMA6A SERP2 SERPINA7 SERPINB3 SERPINB4 SETBP1 SETD2 SETDB1 SF1 SF3A1 SF3A3 SF3B1 SFPQ SGCZ SH3PXD2A SHH SI SIN3A SLC16A1 SLC1A2 SLC22A16 SLC22A2 SLC22A3 SLC34A2 SLC67A1 SLCO1B3 SLIT1 SLIT2 SLX4 SMAD2 SMAD3 SMAD4 SMARCA4 SMARCB1 SMARCE1 SMC1A SMC1B SMO SMURF2 SNCAIP SNTG1 SNX29 SOD2 SOS1 SOX10 SOX17 SOX2 SOX9 SPEN SPOP SPRR3 SPSB4 SPTA1 SRC SRD5A2 SRGAP1 SRGAP3 SRSF2 SRSF7 SSX1 STAG1 STAG2 STAT1 STAT3 STAT5A STK11 SUCLG1 SUCLG2 SUFU SULT1A1 SUZ12 SVEP1 SYK SYNCRIP SYNE1 TAF1 TAF15 TAF1L TAL1 TBL1XR1 TBX15 TBX22 TBX3 TCERG1 TCF12 TCF3 TCF4 TCF7L2 TCL1A TCP11 TEC TENM3 TENT5C TERT TET2 TFDP1 TFDP2 TFE3 TGFBR1 TGFBR2 TGFBR3 TGM2 THBS1 THBS2 THRAP3 TJP1 TLE1 TLL2 TLR4 TLX3 TMEM127 TMEM132D TMPRSS2 TNFAIP3 TNN TNPO1 TOP1 TOP2A TOP2B TP53 TP53BP1 TP63 TP73 TPM3 TPR TRAF5 TRERF1 TRIM24 TRIM58 TRIO TRPC5 TRRAP TSC1 TSC2 TSHR TSHZ2 TSHZ3 TTF1 TTL TUBA3C TUBB3 TUSC3 TXNIP TYMS TYR TYRP1 U2AF1 UBE2D2 UBR5 UGT1A1 UMPS UPF3B USH2A USP6 USP8 VDAC2 VEGFA VEZF1 VHL VIM WASF3 WDR90 WDTC1 WIPF1 WNK1 WNT5A WSCD2 WT1 WWOX WWP1 WWP2 XBP1 XPC XPO1 XRCC1 XRCC2 XRCC3 YBX1 YY1AP1 ZBTB16 ZC3H11A ZFHX3 ZFP36L1 ZFP36L2 ZFPM2 ZIC3 ZMAT3 ZNF217 ZNF384 ZNF521 ZNF638 ZNF750 ZNF804B ZNF814
Column: CAC2-43-625-s002.xlsx-Table_S2-Supplementary_Table_S2_1021-gene_panel_design_of_hybrid_capture_sequencing_on_cfDNA
Caption: 2017 and December 2018, receiving brain radiotherapy were enrolled in the study (Supplementary Table **S1**)  SUPPORTING INFORMATION  Click here for additional data file

Paper: PMC10174081
